Source: Rummagene, which extracts columns of genes from supplementary tables. Genes are given as human symbols even where the study used another organism, and not in the table's order.

Genes (52): ABI3BP, ABLIM2, ADAMTS9, ADAMTSL4, AHNAK2, ANKRD13A, ANKRD33B, AQP3, AVPI1, BDNF, C10orf105, CNN1, COL5A1, CXCL16, DACH1, DDB2, EDN1, EGFR, FAM171B, FRAS1, GDF15, HLA-F, IFIT2, IL32, IZUMO2, KRT14, LTB, MITF, MMP24, MOB3B, MYPN, NET1, NEURL3, NGFR, NLRP7, NPR3, OCLN, PLAC9, PSAPL1, PSG8, RASSF5, SAA1, SAMD4A, SAT1, SCD5, SGPP2, SH3TC1, SYPL2, TAGLN, TENM2, TMEM225B, TPPP
Column: 41467_2025_61788_MOESM3_ESM.xlsx-Supplementary_Data_3-Unnamed_1

Genes (71): AKR1B10, ANO1, ARHGEF9, ARMC3, BRCA2, CA9, CAPN8, CEACAM1, CEACAM3, CENPO, CEP126, CFAP119, CHAF1A, CNTLN, COL13A1, CYP1B1, CYP4V2, CYSRT1, DHFR, DIO2, DNAAF19, DNAH17, DNAI4, DUSP6, E2F7, EGR1, ENKUR, ESCO2, ETV5, FANCA, FANCD2, FHAD1, GDA, H2AC13, H4C1, H4C12, HELLS, HNRNPA0, HYDIN, ITPR2, MAT2A, MCM5, MFSD2A, MNX1, NCOA5, NEK11, NR2F1, PADI3, PCNA, PECAM1, POLR3H, RNF207, RSPH1, SGO1, SH3TC2, SLC26A9, SLC36A4, SLC47A1, SLC48A1, SPRED2, SPRED3, SRRT, STRA6, TGM2, TMPRSS4, UHRF1, XDH, ZNF37A, ZNF658, ZNF789, ZWINT
Column: 41467_2025_61788_MOESM3_ESM.xlsx-Supplementary_Data_3-Unnamed_3

Genes (100): ABHD4, ACP5, ACSL1, ADCY9, AHNAK2, AKR1B10, ALDH6A1, ANXA4, ANXA8, AOPEP, AQP3, ASS1, BCAM, BCL6, BDH2, CALCOCO1, CBLB, CCN5, CCNG2, CD74, CDK19, CEBPD, CEP68, CLDN3, CPD, CPE, CTSH, CYP1B1, DEPTOR, DPYD, DRAM1, EDIL3, EPB41L1, EPHX1, FTH1, FXYD3, FZD5, GLUL, GPNMB, GPX3, GRN, GSN, H1-2, H2AC18, H2AC6, H2BC12L, H2BC21, H2BC5, H3C10, HCFC1R1, HEG1, HLA-DMA, HMOX1, ID2, ID3, IRF7, KLHL24, LIMCH1, LXN, MAN1A1, MAOA, MUC1, MXI1, NEBL, NIBAN1, NUPR1, PBX1, PBXIP1, PDCD4, PELI1, PIK3IP1, PIK3R3, PPL, PROS1, PSG1, PSG3, PSG4, PSG6, PSG7, PSG9, PSMB10, RAB15, S100P, SCNN1A, SELENBP1, SOX4, ST6GALNAC2, SYNE2, TBC1D9, TJP3, TMT1A, TPP1, TRIM2, TSC22D3, VAV3, VPS13C, WDR45, YPEL5, ZNF117, ZSCAN31
Column: 41467_2025_61788_MOESM8_ESM.xlsx-FIG5E-Unnamed_0

Genes (250): ABCE1, ACOX2, ADORA2B, AREG, ASF1B, ASPM, ATAD2, AURKA, AURKB, AXL, BARD1, BIRC5, BLM, BRCA1, BUB1, BUB1B, CARD10, CCNA2, CCNB1, CCND1, CCND3, CCNE2, CCNF, CDC20, CDC25A, CDC42EP1, CDC45, CDC6, CDCA3, CDCA4, CDCA8, CDK1, CDK2, CDKN3, CDT1, CENPA, CENPM, CENPN, CENPU, CEP55, CHAF1A, CKLF, CKS1B, CKS2, CMC2, CSE1L, CTPS1, CX3CL1, DBF4, DCBLD2, DDX39A, DEPDC1, DHFR, DKK1, DLGAP5, DNAJC9, DONSON, DSCC1, DSN1, DTL, DUSP4, DUSP5, DUSP6, DUT, E2F1, E2F8, ECT2, EEF1E1, ELL2, ENO2, ERCC6L, EREG, ESPL1, ETV1, ETV5, EXO1, EXOSC8, EZH2, FABP5, FAM111A, FAM216A, FANCI, FEN1, FOSL1, G0S2, GALNT10, GINS1, GINS2, GINS3, GJB3, GMNN, GPSM2, GTSE1, H2AX, H2AZ1, H4C3, HAT1, HELLS, HJURP, HMGA2, HMGB2, HMMR, HNRNPDL, HSPA14, IER3, IL11, ITGA6, KIF11, KIF14, KIF15, KIF18B, KIF2C, KIF4A, KPNA2, LMNB1, LMNB2, MAD2L1, MAFF, MCM10, MCM2, MCM3, MCM4, MCM5, MCM6, MCM7, MELK, MET, MKI67, MSH2, MSH6, MYBL1, MYBL2, NAA15, NAP1L1, NCAPD3, NCAPG, NCAPG2, NCAPH, NDC80, NEK2, NEMP1, NETO2, NME1, NOC3L, NOLC1, NOP56, NRG1, NT5E, NUDT15, NUSAP1, OASL, ODC1, ORC1, ORC6, PA2G4, PAICS, PARP2, PBK, PCNA, PHLDA2, PIMREG, PKMYT1, PLK1, PLK4, PNN, POLA1, POLA2, POLE2, POLR2D, POLR3K, PPIF, PRC1, PRIM1, PRPS1, PSAT1, PSMC3IP, PSRC1, PUS7, RACGAP1, RAD51, RAD51AP1, RAD54B, RANBP1, RANGAP1, RFC2, RFC3, RFC4, RFC5, RFWD3, RMI1, RNASEH2A, RRM1, RRM2, RRP15, SHCBP1, SLC20A1, SLC29A1, SLC43A3, SLCO4A1, SMC2, SMC4, SNRPA1, SNRPD1, SOX9, SPAG5, SPC25, SPDL1, SPHK1, SPRED2, SRM, SRSF7, STC1, STEAP1, STIL, TCN1, TCOF1, TEX30, TFDP1, TFPI2, TGFA, TIMELESS, TIPIN, TK1, TMEM158, TMPO, TNFRSF12A, TNFRSF6B, TOP2A, TPX2, TREX2, TRIP13, TTK, TUBA1A, TUBB, TUBB2A, TUBB4B, TUBB6, TUBG1, TYMS, UBE2C, UBE2S, UCK2, UNG, UPP1, USP1, VRK1, WWTR1, ZC3HAV1, ZWILCH, ZWINT
Column: 41467_2025_61788_MOESM8_ESM.xlsx-FIG5E-Unnamed_3

Genes (6): ABLIM2, ADAMTSL4, COL5A1, EGFR, FRAS1, TMEM225B
Column: 41467_2025_61788_MOESM8_ESM.xlsx-FIG5F-geneset_COMBO_UP

Genes (5): AVPI1, BDNF, CXCL16, DACH1, DDB2
Column: 41467_2025_61788_MOESM8_ESM.xlsx-FIG5F-Unnamed_1

Genes (5): PLAC9, PSAPL1, RASSF5, SCD5, SYPL2
Column: 41467_2025_61788_MOESM8_ESM.xlsx-FIG5F-Unnamed_2

Genes (5): CNN1, GDF15, IZUMO2, MMP24, TPPP
Column: 41467_2025_61788_MOESM8_ESM.xlsx-FIG5F-Unnamed_3

Genes (5): MITF, MOB3B, PSG8, SAMD4A, SAT1
Column: 41467_2025_61788_MOESM8_ESM.xlsx-FIG5F-Unnamed_4

Genes (6): EDN1, FAM171B, HLA-F, IFIT2, IL32, KRT14
Column: 41467_2025_61788_MOESM8_ESM.xlsx-FIG5F-Unnamed_5

Genes (5): NGFR, NLRP7, SAA1, TAGLN, TENM2
Column: 41467_2025_61788_MOESM8_ESM.xlsx-FIG5F-Unnamed_6

Genes (6): ABI3BP, AHNAK2, ANKRD13A, ANKRD33B, AQP3, SH3TC1
Column: 41467_2025_61788_MOESM8_ESM.xlsx-FIG5F-Unnamed_7

Genes (5): ADAMTS9, C10orf105, LTB, NEURL3, SGPP2
Column: 41467_2025_61788_MOESM8_ESM.xlsx-FIG5F-Unnamed_9

Genes (23): ABCE1, ACOX2, ADORA2B, AREG, ASF1B, ASPM, ATAD2, AURKA, AURKB, AXL, BARD1, BIRC5, BLM, BRCA1, BUB1, BUB1B, CARD10, CCNA2, CCNB1, CCND1, CCND3, CCNE2, CCNF
Column: 41467_2025_61788_MOESM8_ESM.xlsx-SUP_FIG7A-Unnamed_1

Genes (24): CENPN, CENPU, CEP55, CHAF1A, CKLF, CKS1B, CKS2, CMC2, CSE1L, CTPS1, CX3CL1, DBF4, DCBLD2, DDX39A, DEPDC1, DHFR, DKK1, DLGAP5, DNAJC9, DONSON, DSCC1, DSN1, DTL, DUSP4
Column: 41467_2025_61788_MOESM8_ESM.xlsx-SUP_FIG7A-Unnamed_2

Genes (23): EXO1, EXOSC8, EZH2, FABP5, FAM111A, FAM216A, FANCI, FEN1, FOSL1, G0S2, GALNT10, GINS1, GINS2, GINS3, GJB3, GMNN, GPSM2, GTSE1, H2AX, H2AZ1, H4C3, HAT1, HELLS
Column: 41467_2025_61788_MOESM8_ESM.xlsx-SUP_FIG7A-Unnamed_3

Genes (24): KIF4A, KPNA2, LMNB1, LMNB2, MAD2L1, MAFF, MCM10, MCM2, MCM3, MCM4, MCM5, MCM6, MCM7, MELK, MET, MKI67, MSH2, MSH6, MYBL1, MYBL2, NAA15, NAP1L1, NCAPD3, NCAPG
Column: 41467_2025_61788_MOESM8_ESM.xlsx-SUP_FIG7A-Unnamed_4

Genes (24): OASL, ODC1, ORC1, ORC6, PA2G4, PAICS, PARP2, PBK, PCNA, PHLDA2, PIMREG, PKMYT1, PLK1, PLK4, PNN, POLA1, POLA2, POLE2, POLR2D, POLR3K, PPIF, PRC1, PRIM1, PRPS1
Column: 41467_2025_61788_MOESM8_ESM.xlsx-SUP_FIG7A-Unnamed_5

Genes (24): RFWD3, RMI1, RNASEH2A, RRM1, RRM2, RRP15, SHCBP1, SLC20A1, SLC29A1, SLC43A3, SLCO4A1, SMC2, SMC4, SNRPA1, SNRPD1, SOX9, SPAG5, SPC25, SPDL1, SPHK1, SPRED2, SRM, SRSF7, STC1
Column: 41467_2025_61788_MOESM8_ESM.xlsx-SUP_FIG7A-Unnamed_6

Genes (24): TNFRSF6B, TOP2A, TPX2, TREX2, TRIP13, TTK, TUBA1A, TUBB, TUBB2A, TUBB4B, TUBB6, TUBG1, TYMS, UBE2C, UBE2S, UCK2, UNG, UPP1, USP1, VRK1, WWTR1, ZC3HAV1, ZWILCH, ZWINT
Column: 41467_2025_61788_MOESM8_ESM.xlsx-SUP_FIG7A-Unnamed_7

Genes (24): HJURP, HMGA2, HMGB2, HMMR, HNRNPDL, HSPA14, IER3, IL11, ITGA6, KIF11, STEAP1, STIL, TCN1, TCOF1, TEX30, TFDP1, TFPI2, TGFA, TIMELESS, TIPIN, TK1, TMEM158, TMPO, TNFRSF12A
Column: 41467_2025_61788_MOESM8_ESM.xlsx-SUP_FIG7A-Unnamed_8

Genes (24): DUSP5, DUSP6, DUT, E2F1, E2F8, ECT2, EEF1E1, ELL2, ENO2, ERCC6L, PSAT1, PSMC3IP, PSRC1, PUS7, RACGAP1, RAD51, RAD51AP1, RAD54B, RANBP1, RANGAP1, RFC2, RFC3, RFC4, RFC5
Column: 41467_2025_61788_MOESM8_ESM.xlsx-SUP_FIG7A-Unnamed_9

Genes (24): CDC20, CDC25A, CDC42EP1, CDC45, CDC6, CDCA3, CDCA4, CDCA8, CDK1, CDK2, NCAPG2, NCAPH, NDC80, NEK2, NEMP1, NETO2, NME1, NOC3L, NOLC1, NOP56, NRG1, NT5E, NUDT15, NUSAP1
Column: 41467_2025_61788_MOESM8_ESM.xlsx-SUP_FIG7A-Unnamed_10

Genes (12): CDKN3, CDT1, CENPA, CENPM, EREG, ESPL1, ETV1, ETV5, KIF14, KIF15, KIF18B, KIF2C
Column: 41467_2025_61788_MOESM8_ESM.xlsx-SUP_FIG7A-Unnamed_11

Genes (5): AKR1B10, COL13A1, CYP1B1, CYSRT1, DUSP6
Column: 41467_2025_61788_MOESM8_ESM.xlsx-SUP_FIG7B-Unnamed_1

Genes (5): CEP126, EGR1, GDA, H4C1, H4C12
Column: 41467_2025_61788_MOESM8_ESM.xlsx-SUP_FIG7B-Unnamed_2

Genes (5): DNAAF19, ETV5, H2AC13, MAT2A, XDH
Column: 41467_2025_61788_MOESM8_ESM.xlsx-SUP_FIG7B-Unnamed_4

Genes (6): CEACAM1, DIO2, E2F7, MCM5, SLC26A9, TGM2
Column: 41467_2025_61788_MOESM8_ESM.xlsx-SUP_FIG7B-Unnamed_6

Genes (5): FANCD2, HNRNPA0, PADI3, PCNA, UHRF1
Column: 41467_2025_61788_MOESM8_ESM.xlsx-SUP_FIG7B-Unnamed_7

Genes (6): BRCA2, CYP4V2, ESCO2, FANCA, HYDIN, ZWINT
Column: 41467_2025_61788_MOESM8_ESM.xlsx-SUP_FIG7B-Unnamed_8

Genes (6): CA9, DNAH17, HELLS, MFSD2A, NEK11, ZNF37A
Column: 41467_2025_61788_MOESM8_ESM.xlsx-SUP_FIG7B-Unnamed_9

Genes (5): CEACAM3, CHAF1A, RNF207, SLC36A4, SRRT
Column: 41467_2025_61788_MOESM8_ESM.xlsx-SUP_FIG7B-Unnamed_11

Paper: PMC12373916
